Paper: PMC12562075
Source: Rummagene, which extracts columns of genes from supplementary tables. Genes are given as human symbols even where the study used another organism, and not in the table's order.

Column: mbc-36-ar138-s001.pdf-1-NIPAL3
Genes (7): ENOSF1, GJA1, UST, ZNF81, DNAJB6, ZNF263, SYNE2
